Paper: PMC1784108
Source: Rummagene, which extracts columns of genes from supplementary tables. Genes are given as human symbols even where the study used another organism, and not in the table's order.

Column: 1476-4598-6-7-S2.doc-0-Table_s2_Genes_Concordantly_Expressed_in_Pre-stasis_Post-selection_or_Fully_Immortalized_HMEC; 1476-4598-6-7-S2.doc-0-Table_s2_Genes_Concordantly_Expressed_in_Pre-stasis_Post-selection_or_Fully_Immortalized_HMEC_1
Caption: experiment (MCF-10A and MCF-10A-2) [43]. The genes identified in each group are described in **Additional file 2**  Additional file 2Table s2. Genes Concordantly Expressed in Pre-stasis, Post-selection or Fully Immortalized HMEC. Compilations of genelists that define the three classes of non-malignant HMEC cell strains and lines  Click here for file
Genes (189): ACTA2 ACTG2 ACTN1 ACTN4 ADA ADAM23 ADAMTS1 ADAMTS5 ADGRL2 ADRB2 ANKRD13A ANTXR2 APCDD1 ARMCX2 ASAP1 ATP1B1 ATP5PO AURKA AVPI1 BEX1 BHLHE41 BPGM CALU CAT CCN2 CDC25B CDCA7 CDH2 CEMIP2 CHRNB1 CKS1B CLIC3 CLIP1 CLNS1A CNTN1 CNTN3 COL1A2 COL2A1 COL4A1 COL4A2 COL5A2 COL6A1 COL6A2 COPZ2 COQ8A CST6 CTSB CTSV CYC1 DDX18 DKC1 DSC2 EDIL3 EEF1D EHD3 EIF3E FADS3 FBL FKBP5 FN1 FZD7 GCLM GCNT1 GEMIN5 GJA5 GJB2 GLIS2 HDAC3 HDGF HDHD5 HEPH HS6ST2 HSPA9 HSPD1 ID3 IGFBP3 IL18 IMPDH2 INHBA IQGAP1 ITGB3 ITGB6 JTB KARS1 KLK10 KLK6 KLK7 KMO KRT23 KRT6B KYNU L1CAM LIPG LMCD1 LRPPRC LTBP2 MAGOH MAOA MAP2 MCCC2 MEGF9 MGP MIA MLLT11 MMP10 MMP14 MMP2 MPPE1 MRM2 MRPL22 MRPL3 MRPL30 MRPS27 MTX1 MYC MYLK MYORG NEK2 NELFCD NHP2 NID1 NMU NOLC1 NOP56 NREP NUAK1 NUP133 OXA1L OXTR PAMR1 PARP1 PCDH19 PDZD2 PLAU PLEKHG3 PMP22 POLR1B POLR3E PPT1 PRPF4 PSME4 PTGES PTHLH PTK7 RBP1 REPIN1 RFC4 RPS21 RUNX1 SDHB SEC14L2 SECTM1 SELENOM SERPINA1 SERPINE2 SERPING1 SLC16A4 SLC25A32 SLC7A8 SLCO4A1 SNX5 SORD SORT1 SPP1 SPRY2 SRPX SUCLG1 TAGLN TCERG1 TCOF1 THRAP3 TIMP3 TMPRSS11E TPM2 TPM4 TPP1 TPST1 TRAP1 TRMT6 TSC22D3 TSPAN13 TTC3 UCHL1 UQCC1 USP3 VCAN VLDLR WDR3 WNT5B

Column: 1476-4598-6-7-S5.doc-0-Table_s5_Gene_Expression_changes_of_p53_cell_lines_184A1_versus_184B5
Caption: The complete list of genes is presented in the supplementary Additional file 4 and **Additional file 5**  Additional file 5Table s5. Gene Expression changes of p53+ cell lines 184A1 versus 184B5. Compilations of genelists and expression statistics of genes expressed uniquely in two p53- HMEC cell lines  Click here for file
Genes (63): ANGPTL4 ARHGAP29 ARMCX2 ARTN AXL BIRC3 BMP1 CCL20 CCN1 CCND2 CDC42BPA CDC42EP3 CHRNB1 CMTM7 CX3CL1 CXCL16 DDR1 DKK1 DUSP1 FEZ1 FGF11 FGFBP1 FGFR2 FKBP5 G0S2 IGFBP2 IGFBP3 IGFBP4 IL18 IL1B IL36G JAG1 LRRFIP1 LTB LTBP1 METTL9 NFKBIA NOTCH1 NRG1 NUCKS1 P3H2 PDGFA PLK2 PPP1R14C PPP1R3C PTPRF PTPRZ1 RO60 S100A7 S100A9 S100P SAMSN1 SDC3 SFRP1 TAX1BP3 TFPI2 THRAP3 TNFRSF21 TNFSF10 TOP1 TREM1 VEGFC WNT5A

Column: 1476-4598-6-7-S1.doc-0-Table_s1_Genes_Expressed_Concordantly_in_Pre-Stasis_and_Post-Selection_Cell_Types
Caption: the extra-cellular matrix (ECM), including structural proteins and matrix remodeling enzymes (listed in supplementary **Additional file 1**)  Additional file 1Table s1: Genes Expressed Concordantly in Pre-Stasis and Post-Selection Cell Types. Compilation of genelists that distinguish the two classes of finite-lifespan HMEC strains  Click here for file
Genes (121): ACTA2 ACTG2 ADAMTS1 ADAMTS5 ANTXR2 ATAD2 ATL1 AURKB BIRC5 BPGM BUB1 BUB3 CAST CCN2 CCNA2 CCNB1 CCNB2 CDC25B CDH2 CDKN2B CDKN3 CEP55 CKS1B CLIC3 CLIP1 CNN3 COL1A2 COL2A1 COL4A1 COL6A1 COL6A2 CPA4 CSE1L CST6 CTSB DHFR DLGAP5 DSC2 EDIL3 ENC1 EXOSC9 FGFBP1 GCNT1 GDF15 GLIS2 GMNN GPSM2 HMGB2 HMGN2 IER5 IFI16 IL18 IL1A IRX1 ITGB3 ITGB3BP KLK10 KLK5 KLK6 KLK7 KRT23 LBH LIPG LOXL2 LYAR MACF1 MAD2L1 MAP2 MCAM MCM2 MCM6 MCM7 MEGF9 MELK MGP MKI67 NASP NUSAP1 OXTR PAICS PBK PCLAF PCNA PLAU PLOD1 PLPP1 PMEPA1 PMP22 PRC1 PSIP1 PSMB8 RFC4 RRM2 RSU1 S100A8 SERPINA1 SERPINB3 SHCBP1 SLC16A4 SLC17A5 SMC4 SORT1 SRPX STAC TIMP3 TMPRSS11E TNFAIP8 TOP2A TPM2 TPX2 TRIM2 TRMT5 TSPAN13 TUBB UBE2C UBE2T UCHL1 UHRF1 VCAN WSB2 ZWINT

Column: 1476-4598-6-7-S6.doc-0-Table_s6_Gene_Expression_Changes_Resulting_from_Expression_of_ERB-B2_Her2neu_in_184B5
Caption: seen for 184B5ME that are distinct from its parent are listed in the supplementary **Additional file 6**  Additional file 6Table s6. Gene Expression Changes Resulting from Expression of ERB-B2/Her2neu in 184B5. Compilations of genelists and expression statistics of genes that change expression following overexpression of the Her-2neu oncogene  Click here for file
Genes (57): AKAP12 AKR1C3 ALDH3A1 APCDD1 ASNS C1R CA12 CCL20 COL13A1 CST6 CXCL14 DCBLD2 DLL1 DNAJB6 DSC3 DST DUSP1 EFNA1 FEZ1 FLRT3 FOS GJB2 HPCAL1 IFIT1 IGFBP4 IL24 ITGB6 IVNS1ABP KLK6 KRT16 KRT6B KRT8 MYL9 PCDH19 PDPN PDZK1IP1 PI3 PLAAT3 PLAC8 PLAT PPFIA1 PRSS23 S100A8 SCEL SEMA3C SERPINB3 SERPINB4 SH3BGRL SPRR1A SPRR1B TAGLN TFPI2 TGFB2 TNFSF10 TREM2 VCAN ZFP36
